Paper: PMC12383580
Source: Rummagene, which extracts columns of genes from supplementary tables. Genes are given as human symbols even where the study used another organism, and not in the table's order.

Column: biomedicines-13-01791.nxml-Table_1-Gene
Genes (15): ACE, ADH1C, ADORA2A, ADRB2, APOC3, APOE, CLOCK, CYP1A2, FADS2, FTO, LIPC, MC4R, MCM6, SLC2A2, TCF7L2
